Paper: PMC6839336
Gene lists read by software from the paper's tables and supplementary files (Rummagene). Names were converted to human gene symbols, whatever the organism studied; row order is not kept.

Column: Table_1.XLS-Table_S2-Protein
Caption: correlation of ρ = 0.62 for these 107 proteins between the platforms (Figure 2A; **Table S5**)  Correlation of PEA and SOMAscan data (Spearman ρ)  Click here for additional data file
Genes (313): ABL1, ACAN, ACVRL1, ALCAM, ANGPTL4, ANPEP, ANXA1, APP, AREG, ARSA, ASAH2, AXL, AZU1, B4GALT1, B4GAT1, BCAM, BCAN, BLVRB, BST1, CA2, CA6, CA9, CADM3, CASP3, CCL15, CCL16, CCL2, CCL21, CCL24, CCN1, CD109, CD160, CD163, CD177, CD200, CD200R1, CD207, CD209, CD27, CD300C, CD300LF, CD300LG, CD38, CD48, CD58, CD69, CD70, CD74, CD93, CD99L2, CDH3, CDH5, CDH6, CDKN1A, CDON, CEACAM1, CEACAM5, CGA, CHI3L1, CHIT1, CLEC10A, CLEC11A, CLEC14A, CLEC1B, CNTN1, CNTN4, CNTN5, COCH, COL1A1, COLEC12, CPA1, CPA2, CPB1, CPE, CPM, CRELD2, CRHBP, CRIM1, CRNN, CRTAM, CSF2RA, CST6, CSTB, CTSC, CTSD, CTSF, CTSS, CTSV, CTSZ, CXCL13, CXCL16, DAG1, DDR1, DKK3, DLK1, DLL1, DRAXIN, DSC2, EDA2R, EFNA4, EGF, EGFR, ENPP2, EPHA2, EPHB4, EPHB6, ERBB2, ERBB3, ERBB4, ESAM, ESM1, EZR, FABP4, FADD, FAS, FASLG, FCER2, FCRL5, FCRLB, FGFBP1, FLRT2, FLT4, FOLR3, FRZB, FSTL3, FUCA1, FURIN, GDF15, GDNF, GFRA3, GP6, GPC1, GPNMB, GRN, GUSB, GZMA, GZMB, GZMH, HAGH, HAVCR2, HGF, HSPG2, HTRA2, ICAM2, ICOSLG, IFNGR1, IGF1R, IGF2R, IGFBP1, IGFBP7, IL13RA1, IL17RA, IL1R1, IL1R2, IL6, IL6R, INHBC, ITGA5, ITGAV, ITGB1, ITGB2, ITGB5, JAM2, KITLG, KLK11, KLK13, KLK6, KYNU, LAIR1, LAIR2, LAMA4, LAT, LAYN, LGMN, LTBR, LXN, LY9, LYN, LYPD3, MANF, MAPT, MATN2, MATN3, MB, MDGA1, MEPE, MESD, MFGE8, MIA, MIF, MMP2, MMP3, MMP9, MPO, MSLN, MSMB, MSR1, MYOC, NAAA, NBL1, NCAN, NECTIN4, NGF, NID2, NMNAT1, NRP2, NTRK2, NTRK3, NUDT5, OMD, P4HB, PAMR1, PARK7, PCSK9, PDGFRA, PDGFRB, PEAR1, PEBP1, PECAM1, PGLYRP1, PI3, PILRA, PLA2G4A, PLAUR, PLXNB1, PLXNB3, PODXL, PON3, PPIB, PPY, PRTG, PRTN3, PTPN6, PTPRF, PVR, RARRES2, RELT, RET, RETN, RGMA, RGMB, ROBO1, ROBO2, RSPO1, RSPO3, S100A11, S100A4, SCAMP3, SCARA5, SCARB2, SCARF1, SCARF2, SCGB3A1, SCGB3A2, SDC1, SELE, SELP, SEMA7A, SEZ6L, SFTPD, SIGLEC1, SIRPB1, SMOC2, SMPD1, SNAP29, SPARC, SPINK1, SPINK5, SPINT1, SPINT2, SPON1, SPP1, STIP1, TCL1A, TFF3, TFPI, TFPI2, TGFA, TGFBR2, TIMP4, TLR3, TMPRSS5, TMSB10, TNFRSF10C, TNFRSF11B, TNFRSF12A, TNFRSF14, TNFRSF19, TNFRSF1A, TNFRSF1B, TNFRSF21, TNFRSF4, TNFRSF6B, TNFSF10, TNFSF13, TNFSF13B, TNR, TPP1, TREML2, TRRAP, TUBGCP5, TXLNA, UNC5C, VEGFA, VIM, VSIG4, VWC2, WFDC2, WFIKKN1, WFIKKN2, WIF1, XG, XPNPEP2

Column: Table_1.XLS-Table_S3-Protein
Caption: correlation of ρ = 0.62 for these 107 proteins between the platforms (Figure 2A; **Table S5**)  Correlation of PEA and SOMAscan data (Spearman ρ)  Click here for additional data file
Genes (148): ACVRL1, ANGPTL4, AREG, ASAH2, AZU1, B4GALT1, BCAM, BLVRB, CA2, CADM3, CCL15, CD177, CD207, CD27, CD300C, CD300LF, CD38, CD74, CDH3, CDH6, CHI3L1, CLEC11A, CLEC14A, CLEC1B, CNTN1, CNTN5, COL1A1, COLEC12, CRELD2, CRHBP, CRIM1, CSTB, CTSC, CTSD, CTSS, CTSV, CTSZ, CXCL16, DAG1, DDR1, DLL1, DRAXIN, DSC2, EDA2R, EFNA4, EGFR, EPHA2, EPHB4, EPHB6, ERBB4, ESAM, ESM1, FABP4, FADD, FAS, FASLG, FCRLB, FLRT2, FLT4, FRZB, FSTL3, FURIN, GDF15, GDNF, GP6, GPC1, HAVCR2, HGF, HTRA2, ICOSLG, IFNGR1, IGF1R, IGFBP1, IL1R1, IL6, ITGAV, KITLG, KLK11, KLK13, KLK6, LAIR1, LAYN, LTBR, MATN2, MDGA1, MMP3, MMP9, MSLN, MSR1, NBL1, NECTIN4, NGF, NID2, NRP2, NTRK2, NUDT5, P4HB, PDGFRA, PGLYRP1, PILRA, PLAUR, PLXNB1, PLXNB3, PODXL, PON3, PPY, PRTN3, PTPRF, PVR, RELT, RET, RETN, RSPO1, S100A11, SCARB2, SCARF1, SCARF2, SDC1, SIGLEC1, SMOC2, SMPD1, SPINK1, SPINT1, SPINT2, SPON1, SPP1, TFPI2, TGFA, TGFBR2, TIMP4, TMSB10, TNFRSF11B, TNFRSF12A, TNFRSF19, TNFRSF1A, TNFRSF1B, TNFRSF21, TNFRSF4, TNFRSF6B, TNFSF13, TNFSF13B, TRRAP, TXLNA, VEGFA, VIM, VSIG4, WFDC2, XPNPEP2

Column: Table_1.XLS-Table_S4-Protein
Caption: correlation of ρ = 0.62 for these 107 proteins between the platforms (Figure 2A; **Table S5**)  Correlation of PEA and SOMAscan data (Spearman ρ)  Click here for additional data file
Genes (1234): A2M, ABL1, ABL2, ACAN, ACE2, ACP1, ACP5, ACVR1B, ACVRL1, ACY1, ADAM12, ADAM9, ADAMTS1, ADAMTS13, ADAMTS15, ADAMTS4, ADAMTS5, ADGRE2, ADGRE5, ADGRG5, ADIPOQ, ADM, ADSL, AFM, AFP, AGER, AGR2, AGRP, AGT, AHSG, AIF1, AIMP1, AIP, AK1, AKR1A1, AKR7A2, AKT1, AKT2, ALB, ALCAM, ALDOA, AMH, AMIGO2, AMN, ANG, ANGPT1, ANGPT2, ANGPT4, ANGPTL3, ANGPTL4, ANK2, ANP32B, ANXA1, ANXA2, ANXA5, ANXA6, APCS, APOA1, APOB, APOD, APOL1, APOM, APP, AREG, ARG1, ARID3A, ARPP19, ARSA, ARSB, ARTN, ASAH2, ASGR1, ATP5F1B, ATP5PO, AURKA, AURKB, AZU1, B2M, BAD, BCAM, BCAN, BCAR3, BCL2, BCL2A1, BCL2L1, BCL2L2, BCL6, BDNF, BGLAP, BGN, BID, BIRC3, BIRC5, BIRC7, BMP1, BMP10, BMP6, BMP7, BMPER, BMPR1A, BMPR2, BMX, BOC, BPI, BRF1, BSG, BST1, BTC, BTK, C1QA, C1QBP, C1R, C2, C3, C4A, C5, C6, C7, C8A, C9, CA1, CA10, CA13, CA2, CA3, CA4, CA6, CA7, CA9, CADM1, CADM3, CALR, CAMK1, CAMK1D, CAMK2A, CAMK2B, CAMK2D, CAMKK1, CAPG, CAPN1, CASP10, CASP2, CASP3, CAST, CAT, CBX5, CCDC80, CCL1, CCL11, CCL13, CCL14, CCL15, CCL16, CCL17, CCL18, CCL19, CCL2, CCL20, CCL21, CCL22, CCL23, CCL24, CCL25, CCL26, CCL27, CCL28, CCL3, CCL3L3, CCL4L2, CCL5, CCL7, CCL8, CCN2, CCN4, CCN6, CCNB1, CD109, CD163, CD177, CD200, CD200R1, CD207, CD209, CD22, CD226, CD244, CD27, CD274, CD300C, CD33, CD36, CD38, CD4, CD40LG, CD47, CD48, CD55, CD59, CD5L, CD63, CD70, CD80, CD83, CD84, CD86, CD93, CDC37, CDC42BPB, CDH1, CDH12, CDH15, CDH2, CDH3, CDH5, CDH6, CDK1, CDK2, CDK5, CDK8, CDKN1B, CDNF, CDON, CEBPB, CFB, CFC1, CFD, CFH, CFHR5, CFI, CFL1, CFP, CHEK1, CHEK2, CHGA, CHI3L1, CHIT1, CHKB, CHL1, CHRDL1, CHST15, CHST2, CHST6, CKAP2, CKM, CLC, CLEC1B, CLEC4M, CLEC7A, CLIC1, CLU, CMA1, CMPK1, CNDP1, CNDP2, CNTF, CNTFR, CNTN1, CNTN2, CNTN4, CNTN5, COL18A1, COL23A1, COL8A1, COLEC11, COLEC12, COMMD7, COTL1, CPB2, CPE, CPNE1, CRELD1, CRIPTO, CRISP3, CRK, CRLF1, CRLF2, CRP, CRTAM, CRYZL1, CSF1, CSF1R, CSF2, CSF3, CSF3R, CSH1, CSK, CSNK2A2, CSRP3, CST1, CST2, CST3, CST4, CST5, CST6, CST7, CTF1, CTLA4, CTSA, CTSB, CTSC, CTSD, CTSE, CTSF, CTSG, CTSH, CTSS, CTSV, CTSZ, CX3CL1, CXCL1, CXCL10, CXCL11, CXCL12, CXCL13, CXCL16, CXCL3, CXCL5, CXCL6, CXCL8, CXCL9, CYCS, CYP3A4, DAPK2, DBNL, DCN, DCTN2, DCTPP1, DDC, DDR1, DDR2, DDX19B, DHH, DIABLO, DKK1, DKK3, DKK4, DKKL1, DLL1, DLL4, DNAJB1, DNAJC19, DPP7, DPT, DSC2, DSC3, DSCAM, DSG1, DUSP3, DYNLL1, DYNLRB1, DYRK3, ECE1, ECM1, EDA, EDA2R, EDAR, EEF1B2, EFEMP1, EFNA2, EFNA3, EFNA4, EFNA5, EFNB1, EFNB2, EFNB3, EGF, EGFR, EHMT2, EIF4A3, EIF4EBP2, EIF4G2, EIF4H, EIF5, EIF5A, ELANE, ENG, ENO1, ENO2, ENPP7, ENTPD1, ENTPD3, ENTPD5, EPB41, EPHA1, EPHA10, EPHA2, EPHA3, EPHA5, EPHB2, EPHB4, EPHB6, EPO, EPOR, EPS15L1, ERAP1, ERBB2, ERBB3, ERBB4, EREG, ERP29, ESAM, ESD, ESM1, ESR1, ETHE1, F11, F3, F5, F7, FABP1, FABP3, FABP5, FAM107A, FAM107B, FAM3B, FAM3D, FAP, FAS, FASLG, FCAR, FCER2, FCGR1A, FCGR2A, FCGR2B, FCGR3B, FCN1, FCN2, FCN3, FCRL3, FER, FETUB, FGF1, FGF10, FGF12, FGF16, FGF17, FGF18, FGF19, FGF2, FGF20, FGF23, FGF4, FGF5, FGF6, FGF7, FGF9, FGFR1, FGFR2, FGFR3, FGFR4, FGG, FGR, FLRT1, FLRT2, FLRT3, FLT3, FLT3LG, FLT4, FOLH1, FRZB, FSHB, FST, FSTL1, FSTL3, FTCD, FTH1, FUT3, FUT5, FYN, GAPDH, GAS1, GCG, GCKR, GDF11, GDF15, GDF2, GDF5, GDF9, GDI2, GDNF, GFAP, GFRA1, GFRA2, GFRA3, GH1, GHR, GHRL, GNLY, GNS, GOT1, GP1BA, GP6, GPC2, GPC3, GPC5, GPC6, GPD1, GPI, GPNMB, GPT, GRAP2, GRB2, GREM1, GRK2, GRN, GRP, GSK3A, GSN, GSTA3, GSTP1, GZMA, GZMB, GZMH, H1-2, H2AC25, H2AZ1, H2BC21, H3C1, HAAO, HAMP, HAPLN1, HAT1, HAVCR2, HBA1, HBEGF, HCK, HDAC8, HEMK2, HGF, HGFAC, HHLA2, HIBADH, HIF1A, HINT1, HIPK3, HJV, HK1, HK2, HMGB1, HMGCR, HMGN1, HMOX2, HNRNPA2B1, HNRNPAB, HNRNPK, HP, HPGD, HPX, HRG, HS6ST1, HSD17B1, HSD17B10, HSP90AA1, HSP90AB1, HSPA1A, HSPA8, HSPB1, HSPD1, HTRA2, IBSP, ICAM1, ICAM2, ICAM3, ICAM5, ICOS, ICOSLG, IDE, IDS, IDUA, IFNA10, IFNA2, IFNA7, IFNAR1, IFNB1, IFNG, IFNGR1, IFNGR2, IFNL1, IFNL2, IGF1, IGF1R, IGF2R, IGFBP1, IGFBP2, IGFBP3, IGFBP4, IGFBP5, IGFBP6, IGFBP7, IL10, IL10RA, IL10RB, IL11, IL12A, IL12B, IL12RB1, IL12RB2, IL13, IL13RA1, IL15RA, IL16, IL17A, IL17B, IL17D, IL17F, IL17RA, IL17RB, IL17RC, IL17RD, IL18BP, IL18R1, IL18RAP, IL19, IL1A, IL1B, IL1R1, IL1R2, IL1RAP, IL1RAPL2, IL1RN, IL2, IL20, IL20RA, IL22, IL22RA1, IL22RA2, IL23R, IL24, IL25, IL27, IL27RA, IL2RA, IL2RG, IL3, IL33R, IL34, IL36A, IL36B, IL36R, IL37, IL3RA, IL4, IL4R, IL5, IL5RA, IL6, IL6R, IL6ST, IL7, IL7R, IL9, IMPDH1, IMPDH2, ING1, INS, INSR, IRF1, ISG15, ISLR2, ITGA1, ITGA2B, ITGAV, ITIH4, JAG1, JAG2, JAK2, JAM2, JAM3, JAML, JUN, KAT6A, KDR, KEAP1, KIF23, KIR2DL4, KIR3DL2, KIR3DS1, KIRREL3, KIT, KLK11, KLK12, KLK13, KLK14, KLK3, KLK4, KLK5, KLK6, KLK7, KLK8, KLKB1, KLRF1, KLRK1, KNG1, KPNA2, KPNB1, KRAS, KREMEN2, KRT18, KYNU, L1CAM, LAG3, LAMA1, LAYN, LBP, LCK, LCMT1, LCN2, LCORL, LDHB, LDLR, LEP, LEPR, LGALS2, LGALS3, LGALS3BP, LGALS4, LGALS7, LGALS8, LGALS9, LGMN, LHB, LIFR, LILRB1, LILRB2, LIN7B, LMAN2, LMNB1, LPO, LRIG3, LRP1, LRP1B, LRP8, LRPAP1, LRRK2, LRRTM1, LRRTM3, LSAMP, LTA4H, LTBP4, LTBR, LTF, LUM, LY86, LY9, LYN, LYPD3, LYVE1, LYZ, MAP2K1, MAP2K2, MAP2K3, MAP2K4, MAP3K7, MAPK1, MAPK11, MAPK12, MAPK13, MAPK14, MAPK3, MAPK8, MAPK9, MAPKAPK2, MAPKAPK3, MAPKAPK5, MAPT, MASP1, MATK, MATN2, MATN3, MB, MBD4, MBL2, MCL1, MDH1, MDK, MDM2, MED1, MEPE, MET, METAP1, METAP2, MFGE8, MFRP, MIA, MICA, MICB, MIF, MMEL1, MMP1, MMP10, MMP12, MMP13, MMP14, MMP16, MMP17, MMP2, MMP3, MMP7, MMP8, MMP9, MPL, MPO, MRC1, MRC2, MSLN, MSN, MSR1, MST1, MST1R, MSTN, MUC1, MYBPC1, MYC, NAAA, NACA, NAGK, NAMPT, NANOG, NAPA, NBL1, NCAM1, NCK1, NCR1, NCR2, NCR3, NEGR1, NGF, NID1, NID2, NLGN4X, NME1, NME2, NMT1, NOG, NOTCH1, NOTCH2, NOTCH3, NPPA, NR1D1, NR3C1, NRCAM, NRG1, NRG4, NRP1, NRXN1, NRXN3, NSFL1C, NTF3, NTF4, NTN1, NTN4, NTRK1, NTRK2, NTRK3, NUDCD3, NXPH1, OAS1, OCIAD1, OLFM4, OLR1, OMD, OPCML, OSM, P4HB, PA2G4, PAFAH1B2, PAK3, PAK5, PAK6, PAPPA, PARK7, PCNA, PCSK7, PCSK9, PDCD1LG2, PDE11A, PDE1A, PDE2A, PDE3A, PDE4D, PDE5A, PDE7A, PDE9A, PDGFA, PDGFB, PDGFC, PDGFRA, PDGFRB, PDIA3, PDK1, PDPK1, PDXK, PDXP, PEBP1, PECAM1, PES1, PEX5, PF4, PFDN5, PGAM1, PGD, PGF, PGK1, PGLYRP1, PGM1, PI3, PIANP, PIAS4, PIGR, PIK3CA, PIK3CG, PIM1, PKM, PLA2G10, PLA2G1B, PLA2G2A, PLA2G2E, PLA2G5, PLA2G7, PLAT, PLAU, PLAUR, PLCG1, PLK1, PLXNB2, PLXNC1, POMC, PON1, POR, POSTN, PPA1, PPBP, PPIA, PPIB, PPID, PPIE, PPIF, PPP3CA, PPP3R1, PPY, PRDX1, PRDX5, PRDX6, PRKAA1, PRKAA2, PRKACA, PRKCA, PRKCB, PRKCD, PRKCG, PRKCI, PRKCQ, PRKCZ, PRL, PRLR, PROK1, PROS1, PRSS1, PRSS2, PRSS22, PRSS27, PRSS3, PRTN3, PSMA1, PSMA2, PSMA6, PSMD7, PSME1, PSME3, PSPN, PTEN, PTGS2, PTH, PTHLH, PTK2, PTK6, PTN, PTPN1, PTPN11, PTPN2, PTPN6, PYY, RAC1, RAC3, RAD51, RAN, RARRES2, RASA1, RB1, RBM39, RBP4, REG1A, REG4, RELT, REN, RET, RETN, RGMA, RGMB, RNASEH1, RNF43, ROBO2, ROBO3, ROR1, RPS3, RPS3A, RPS6KA3, RPS6KA5, RPS7, RPSA, RSPO2, RSPO3, RSPO4, RTN4R, RXFP1, S100A12, S100A4, S100A6, S100A7, S100A9, SAA1, SBDS, SCARB2, SCARF1, SCARF2, SCGB2A1, SCT, SECTM1, SELE, SELL, SELP, SEMA3A, SEMA3E, SEMA5A, SEMA6A, SEMA6B, SERPINA1, SERPINA10, SERPINA4, SERPINA5, SERPINA6, SERPINA7, SERPINC1, SERPIND1, SERPINE1, SERPINE2, SERPINF1, SERPINF2, SERPING1, SET, SEZ6L2, SFN, SFRP1, SFTPD, SGTA, SH2D1A, SHBG, SHC1, SHH, SIGLEC1, SIGLEC14, SIGLEC6, SIGLEC7, SIGLEC9, SIRPA, SIRT2, SKP1, SLAMF6, SLAMF7, SLC25A18, SLITRK1, SLITRK5, SLPI, SMAD2, SMAD3, SMOC1, SMPDL3A, SNAP25, SNCA, SNRPF, SNX4, SOD1, SOD2, SOD3, SORCS2, SOST, SPARC, SPARCL1, SPHK1, SPHK2, SPINT1, SPINT2, SPOCK1, SPOCK2, SPON1, SPP1, SPTAN1, SRC, SSRP1, SST, STAB2, STAT1, STAT3, STAT6, STC1, STIP1, STK16, STK17B, STUB1, STX1A, SUMO2, SYNCRIP, TACSTD2, TAGLN2, TBK1, TBP, TEC, TEK, TF, TFF1, TFF2, TFF3, TFPI, TG, TGFB1, TGFB2, TGFB3, TGFBI, TGFBR2, TGFBR3, TGM3, THBS1, THBS2, THBS4, THPO, TIE1, TIMP1, TIMP2, TIMP3, TK1, TKT, TLR2, TLR4, TMPRSS15, TNC, TNF, TNFAIP6, TNFRSF10A, TNFRSF10B, TNFRSF10D, TNFRSF11A, TNFRSF11B, TNFRSF12A, TNFRSF13B, TNFRSF13C, TNFRSF14, TNFRSF17, TNFRSF18, TNFRSF19, TNFRSF1A, TNFRSF1B, TNFRSF21, TNFRSF4, TNFRSF6B, TNFRSF8, TNFRSF9, TNFSF11, TNFSF12, TNFSF13B, TNFSF14, TNFSF15, TNFSF18, TNFSF4, TNFSF8, TNFSF9, TNNI2, TNNI3, TNNT2, TOP1, TP53, TPI1, TPM1, TPM2, TPM4, TPO, TPSB2, TPSG1, TPT1, TSHB, TSLP, TXNDC12, TYK2, TYMS, TYRO3, UBB, UBC, UBE2G2, UBE2I, UBE2L3, UBE2N, UCHL1, UFC1, UFM1, ULBP1, ULBP2, ULBP3, UNC5C, UNC5D, USP25, VAV1, VCAM1, VEGFA, VEGFC, VEGFD, VIP, VSIR, VTA1, VTN, VWF, WFIKKN1, WFIKKN2, WIF1, WNK3, WNT7A, XCL1, XPNPEP1, XRCC6, YES1, YWHAB, YWHAE, YWHAQ, YWHAZ, ZAP70, ZNRF3

Column: Table_1.XLS-Table_S5-Olink
Caption: correlation of ρ = 0.62 for these 107 proteins between the platforms (Figure 2A; **Table S5**)  Correlation of PEA and SOMAscan data (Spearman ρ)  Click here for additional data file
Genes (94): ANGPTL4, AREG, ASAH2, AZU1, BCAM, CA2, CADM3, CCL15, CD177, CD207, CD27, CD300C, CD38, CDH3, CDH6, CHI3L1, CLEC1B, CNTN1, CNTN5, COLEC12, CTSC, CTSD, CTSS, CTSV, CTSZ, CXCL16, DDR1, DLL1, DSC2, EDA2R, EFNA4, EPHA2, EPHB4, EPHB6, ERBB4, ESAM, ESM1, FAS, FASLG, FLRT2, FLT4, FRZB, FSTL3, GDNF, GP6, HAVCR2, HGF, HTRA2, ICOSLG, IFNGR1, IGF1R, IGFBP1, IL1R1, IL6, ITGAV, KLK11, KLK13, KLK6, LAYN, LTBR, MATN2, MMP9, MSLN, MSR1, NBL1, NGF, NID2, NTRK2, P4HB, PDGFRA, PGLYRP1, PLAUR, PPY, PRTN3, RELT, RET, RETN, SCARB2, SCARF1, SCARF2, SIGLEC1, SPINT1, SPINT2, SPON1, SPP1, TGFBR2, TNFRSF11B, TNFRSF12A, TNFRSF19, TNFRSF1B, TNFRSF21, TNFRSF4, TNFRSF6B, TNFSF13B

Column: Table_1.XLS-Table_S5-SOMAscan
Caption: correlation of ρ = 0.62 for these 107 proteins between the platforms (Figure 2A; **Table S5**)  Correlation of PEA and SOMAscan data (Spearman ρ)  Click here for additional data file
Genes (106): ADAMTS15, ANGPTL4, AREG, ASAH2, AZU1, BCAM, CA2, CADM3, CCL15, CD177, CD207, CD27, CD300C, CD38, CDH3, CDH6, CHI3L1, CLEC1B, CNTN1, CNTN5, COLEC12, CTSC, CTSD, CTSS, CTSV, CTSZ, CXCL16, DDR1, DLL1, DSC2, EDA2R, EFNA4, EPHA2, EPHB4, EPHB6, ERBB4, ESAM, ESM1, FAS, FASLG, FLRT2, FLT4, FRZB, FSTL3, GDNF, GFRA1, GP6, HAVCR2, HGF, HTRA2, ICOSLG, IFNGR1, IGF1R, IGFBP1, IGFBP2, IL18BP, IL1R1, IL2RA, IL5RA, IL6, ITGAV, KDR, KLK11, KLK13, KLK6, LAYN, LRPAP1, LTBR, MATN2, MMP9, MSLN, MSR1, MSTN, NBL1, NGF, NID2, NTRK2, P4HB, PDGFRA, PGLYRP1, PLAT, PLAUR, PPY, PRTN3, RELT, RET, RETN, SCARB2, SCARF1, SCARF2, SIGLEC1, SIRPA, SPINT1, SPINT2, SPON1, SPP1, TGFBR2, TNFRSF11B, TNFRSF12A, TNFRSF19, TNFRSF1B, TNFRSF21, TNFRSF4, TNFRSF6B, TNFSF13B, ULBP2
